Source: Rummagene, which extracts columns of genes from supplementary tables. Genes are given as human symbols even where the study used another organism, and not in the table's order.

Genes (9): GFUS, MGST3, GUSB, CA12, ACSL3, SYNJ2, POLA1, ASL, UGT8
Column: tvst-11-5-9.nxml--Gene_Symbol
Caption: 2C was performed to build a preliminary prognostic model with nine metabolism-related gene signatures (**Table 2**)  Nine Metabolism-Related Gene Signatures Associated With Prognosis in UM PatientsGUSBCA12MGST3ACSL3POLA1SYNJ2TSTA3ASLUGT8

Genes (23): UGT8, ASL, GART, HEXB, CA12, SYNJ2, ITPA, MGST2, ACADVL, POLR3C, DLD, METTL2B, GUSB, ACSL3, GFUS, RRM2, POLA1, IDH2, NME1, POLR2J, MGST3, DTYMK, BST1
Column: tvst-11-5-9_s001.xlsx-Sheet1-Gene
Caption: with the overall survival time of TCGA-UVM patients through univariable Cox regression (Fig. 2A; **Supplementary Table S1**)  Supplement 1

Paper: PMC9100464
